Paper: PMC12781939
Gene lists read by software from the paper's tables and supplementary files (Rummagene). Names were converted to human gene symbols, whatever the organism studied; row order is not kept.

Column: IDRD_33_2608235.nxml-Table_2-Marker; IDRD_33_2608235.nxml-Table_3-Marker; IDRD_A_2608235_SM4434.docx-4-Subcellular_marker
Genes (5): SNAP23 LAMP1 EEA1 VAMP7 VAMP3
